Gene lists read by software from the paper's tables and supplementary files (Rummagene). Names were converted to human gene symbols, whatever the organism studied; row order is not kept.

Genes (6): ARID4B DLAT DLST GCSH OGDH PPM1K
Column: 41420_2025_Article_2718.nxml-Table_2-Lipoylated_protein

Paper: PMC12405494
